Paper: PMC7140894
Gene lists read by software from the paper's tables and supplementary files (Rummagene). Names were converted to human gene symbols, whatever the organism studied; row order is not kept.

Column: cells-09-00780.nxml--Co-Factor
Caption: non-histone proteins, and are categorized into two major families, including zinc-dependent and NAD+-dependent HDACs (**Table 1**)  Different classes of HDACs, their co-factors, and their cellular locationsZn+2-dependentHDAC2HDAC3HDAC8HDAC IIHDAC5HDAC7HDAC9HDAC6HDAC10HDAC IVNAD+-dependentSIRT2SIRT3SIRT4SIRT5SIRT6SIRT7
Genes (14): HDAC10, HDAC2, HDAC3, HDAC5, HDAC6, HDAC7, HDAC8, HDAC9, SIRT2, SIRT3, SIRT4, SIRT5, SIRT6, SIRT7
